Gene lists read by software from the paper's tables and supplementary files (Rummagene). Names were converted to human gene symbols, whatever the organism studied; row order is not kept.

Genes (31): ZFPM1, TRAM1L1, BTBD2, SHROOM3, CDC34, MRPL17, SNTG1, ANKRD30A, ARHGAP45, PIEZO1, PAK2, CSNK1D, PRTN3, RNF166, ISG15, BARD1, PALM, FGF22, RNF126, C1orf159, PTBP1, EGFL7, PXDNL, KLHL1, MIER2, ABCA7, GOLGA6L6, EXD3, CACNA1H, CIAO3, ONECUT3
Column: jpm-14-00246.nxml-Table_3-Nearest_Gene

Paper: PMC10970828
